Paper: PMC12599034
Source: Rummagene, which extracts columns of genes from supplementary tables. Genes are given as human symbols even where the study used another organism, and not in the table's order.

Column: 40001_2025_3363_MOESM2_ESM.xlsx-Sheet1-symbol
Genes (59): SLC1A5, AKR1C2, PPFIA4, GYS2, NID1, TFRC, ABCB6, NUAK1, RHEB, TLR8, NOX4, EZH2, AIFM2, SERPINA3, ALDH2, TMSB4X, PLK1, LMO7, AOX1, AFP, MT1M, DDX17, FTH1, G6PD, CBS, NFS1, FLRT2, MMP11, ATG16L1, NDN, TPT1, FADD, OGN, DHX58, KDELR3, SULF1, COL4A6, ZNF185, TIPARP, SRD5A2, NPEPL1, EGF, IL7R, CSRP1, BMP6, AKR1C1, STMN1, CST2, SFRP4, BUB1B, CLDN1, FANCD2, MYC, COL22A1, FEV, ZC3HAV1L, COL1A1, PTGS2, VWF

Column: 40001_2025_3363_MOESM3_ESM.pdf-5-Unnamed_5
Genes (9): SACS, TP53, CSMD1, ADAM29, DNAH17, NEB, PTEN, TACC2, CACNA1A
